Paper: PMC11390897
Source: Rummagene, which extracts columns of genes from supplementary tables. Genes are given as human symbols even where the study used another organism, and not in the table's order.

Column: 280_2024_4663_MOESM1_ESM.docx-1-id
Genes (121): PPARG DNASE1L3 INAVA TNFRSF11B SPP1 MST1 UBAC2 IFIH1 MAPK14 IL7 IL1RAPL2 CTNNB1 PTGS2 PTPN22 SRC CD274 HSPD1 TRAF6 TNFSF4 LAMB3 PIK3CA GAPDH IL4R TAB2 CXCL10 LAMC2 CASP8 VCAM1 SYK IRF1 IFNGR1 F3 STAT1 TNFSF11 IFNG CD44 CAT ALOX5 CXCL5 SREBF1 NPM1 MMP13 MMEL1 GZMB ATG16L1 ITGB4 NFE2L2 ADAM17 TLR1 CASP1 MME MMP3 HSD3B7 COL17A1 F2 ANXA1 CASP10 GJB2 CXCL8 MUC1 TNFSF13B COL7A1 SELPLG CD80 SERPINB1 TYK2 PTGDR2 PSMB8 ABCB1 SLC22A4 ABCB4 IL18 JAK1 ICAM1 FAS SLPI HLA-B LCN2 MMP2 MYD88 PYCARD TLR3 IL1R1 EGFR KRT7 NOD2 PRTN3 CXCL9 TNFAIP6 LAMA3 MMP9 AGER IL1RN FERMT1 DNASE1 IL4 LTB4R F13A1 PLAT SERPINE1 CD55 VDR F2RL1 MMP1 FCGR2B TGFB2 REL MIF EGF HFE MUC5AC S100A8 CD40 NAMPT MUC5B NCF2 MAPK1 CAPN5 EPX LGALS3 RELA
